Paper: PMC4488356
Source: Rummagene, which extracts columns of genes from supplementary tables. Genes are given as human symbols even where the study used another organism, and not in the table's order.

Column: pone.0131183.s003.xlsx-sub_group2_pathway-Gene
Caption: genes in the intersection between these groups, as shown in Fig 4 (S2 and **S3**)  Subgroup2 pathway enrichment.(XLSX)  Click here for additional data file
Genes (12): SUCLA2 PSME2 YWHAH ST6GALNAC6 EPRS1 ITGAV MYL9 PRKAB2 MGAT5 BMPR2 GZMB DGAT1

Column: pone.0131183.s003.xlsx-sub_group2_pathway-Input_Symbol
Caption: genes in the intersection between these groups, as shown in Fig 4 (S2 and **S3**)  Subgroup2 pathway enrichment.(XLSX)  Click here for additional data file
Genes (11): ST6GALNAC6 GZMB MYL9 PRKAB2 ITGAV YWHAH DGAT1 SUCLA2 MGAT5 PSME2 BMPR2

Column: pone.0131183.s001.xlsx-subtype_gene_set-ZNF673
Caption: The number of genes identified for four groups were 1079, 1203, 1122, 1236, respectively (**S1 Table**)  Specific genes in subgroups.(XLSX)  Click here for additional data file
Genes (1299): PRAF2 SLC4A8 FPR3 HLA-F ZNF264 CRYAB PIEZO2 ALDH18A1 HCFC1R1 TRD PSMC6 ZZZ3 CENPW TPP1 DIPK1B CARD8 PSAP CRBN DYNLRB1 DEXI DTX2 STRN3 SGO2 MNMIP1 IL27RA IDI2 P4HTM ACTL10 IRAK4 TADA3 UXT BNIP1 HPR APOC2 AHI1 PILRA CLDN7 CCDC51 DENND5A FAM110B ARRDC5 EGLN3 DOCK11 SNX8 FIBP ASB10 ZNF175 USP34 ST8SIA4 GUK1 PAICS RPL30 POLR1G OASL TMEM134 P2RX2 G3BP1 TUBB STBD1 ZNF213 UTP15 HNF4A LILRA2 BTN3A3 MYT1L UBA5 FKBP3 OR12D3 PAF1 CD2AP SYK MTARC1 ERVFRD-1 STK25 BNC1 SOX21 ROMO1 GNG2 CTSL WDR75 SPINT1 GLS2 DCTN4 TRIM49 LACTB MAP3K9 C1QTNF12 NT5DC2 PTGDS TUBE1 GRAP2 DGKA CCR1 PHIP RRAS2 GK IDO1 MLLT3 AOAH KCTD7 SLC44A2 SMARCA2 SIPA1L3 PPARG ZNF207 CALY MNDA INTS7 TBC1D22B SH2D3A COP1 RSAD1 SLC15A1 CRYGS NLRC5 ZNF830 DHX36 RPL15 ZNF516 DOK3 DHRS7B LTA SLC2A9 SEMA4D CLDN5 CLIC2 SNX21 ACP5 FAM9C CXCL13 SLC6A17 LTB NIT2 CNOT8 EDN2 EXOC8 POMT2 LTV1 SPOP PREX2 CTRC CLASP2 RAB5A MMP25 EXOC3L1 RCSD1 SMNDC1 OGT TH PTGES2 GTPBP8 AIF1 BMP8B DENND4C CYTH4 SLC1A4 FAM53B CEP192 TWIST1 NUFIP2 SEMA4A MAK GRAMD1C ANGPTL7 RBL2 PTS ADD3 AP1B1 HK3 FGD3 PRKCB APOC1 DMRTA2 RANBP10 NDUFB11 SLC35E2B KHDRBS1 CEP83 CD2 LYN ANKRD22 C11orf52 TMED3 LAIR2 RPS5 PLEK DSG1 C12orf43 CD33 ZCCHC9 NLRP3 MARF1 USP13 MC5R GRIP2 CFH CC2D1A NDUFA3 TEAD2 PHYHIP CD86 SLC25A43 WSB2 NINJ2 SEC24B RFTN1 TLR6 HOXD3 PLA2G3 TADA2A TREM1 RHOG MR1 GMNN DALRD3 IRF9 CTSF LTB4R2 SNTB2 LDHC MRPS9 PLAC8 TAS2R45 IFNA8 ZAP70 MMAA FHL1 ZFP1 ZMYND15 NAA35 RAC2 ERBIN NUCKS1 IKZF3 PLAAT4 GIMAP2 SRSF1 GSTZ1 AIM2 SLC45A2 TTC3 PPP1R18 LCN12 ZNF23 SCIMP STARD13 SLC9A6 NOP56 EAF2 LY96 LRRC14 TTC7B ACTL6A PRKAB2 CD72 RPS3 ZFP36L1 GTF2E2 ARHGAP18 C9orf72 JAK2 TBK1 MRTFB ADGRE2 TBCD ABCG1 AKR1A1 GBP1 TRIP6 MARS2 PTRH1 CCL2 USPL1 DGAT2 EDRF1 POPDC2 UCN PRKAB1 PARL RNASEH2A IFI30 VCF1 CBR1 ABCA8 TMEM268 MYO1B IL3RA CCNT2 SCRG1 MAGIX PON3 ANGPTL4 ISG20 H2AX BRAP HDHD2 SETD2 RTN1 VWF RBM38 HTRA3 PKD2L1 CCL22 RASGRP3 PTPN14 HLA-B SRBD1 CHEK2 NUP107 RNF19B ALDH5A1 PPP1R14B CD69 STAMBPL1 RIPOR1 ZNF362 OSBPL11 SLC22A4 MYL5 SLC25A22 TRIM52 ARFGEF3 SLC1A3 RABAC1 MYADM GCNT1 MAP3K8 SCEL PHLDA1 EML4 HPSE PPP1R16B IP6K1 FCER1G SH2D3C CLSTN3 CNTFR RETREG2 PROS1 HDAC3 CHMP2A LAPTM5 MDM4 IL18BP TBC1D9 DGAT1 APBA1 CD320 CALCOCO2 AP5M1 TTLL1 PPP1R3D RNF111 GMIP PTPRU TRANK1 CHRNB2 TRAF7 RAB27A FPR1 GPSM3 CPB1 CAPRIN2 CBFB ZC3H6 RBM34 CHCHD3 USP47 AKAP10 REV1 KIF13B VSTM4 ROR1 GRP KRTCAP2 BATF MLKL SRGN RPS6KL1 SHCBP1 UBD NPAS1 PON1 CYP3A7 PCNX4 HMGCS1 ADAM28 MSC RNF138 P3H4 RNF44 WRAP73 CPE MDFI ALS2CL SLC30A10 MAP3K4 ATP8A1 PLXNB1 PROSER1 C19orf33 EXOC4 TTC7A LZTFL1 EXOC3L2 GJC1 GIMAP8 XYLT2 TRIM37 RCAN2 LGALS2 PCNA IGSF6 TYROBP PLEKHJ1 COQ10B PEBP4 DCST1 CTRL PSTPIP1 MBP ARHGEF3 TIAL1 DHX9 MOB3C IFI16 CLDN14 ZNF623 VSIR EEF1D SLC31A2 STAT2 FNDC5 MT1M S100A10 CFB PALS1 MADD FZD9 XRCC6 SNX11 ACTR3 CAV2 SNX10 GRK4 MTPN NFXL1 PCDHGB1 GPSM2 RSRC2 COX10 EBI3 MAGED2 ASMTL GRHL2 CD244 CD1C MYLK3 NPL KCTD2 LDOC1 CYBB BMPR2 SERPINA12 LY86 GAB3 ARHGAP4 HLA-DMB DENND2D MOBP GUCY2F RPS20 NKG7 UBE2L6 AP1M1 JAML FAT3 C10orf88 CEP68 SLC29A2 RPS10 SPCS3 CASP4 CIP2A EFCAB14 ACACB VCAM1 GRAP CTBP1 DDX3X SLC25A30 KBTBD8 MFNG SEC61G ATG12 SLC9A9 CALN1 MCM10 TMPRSS2 TNFAIP3 BTG1 PIK3CD RIPK3 ZFYVE26 C1QC FGFBP3 RNF213 VAMP1 ZC2HC1C SLC39A2 LDHD FNDC3A RANBP2 CTSC LAMB2 CCL3L1 RBM25 CD163 DUSP1 ALDH1A1 EMID1 MAD2L1BP MGAT5 ARFIP2 CYTH3 SPIB HOXA10 PHLDB1 TMEM209 ARF1 DPP7 MGAT2 NMUR2 KIF6 SMAD1 HSPE1 PLXNB2 KRT6A EIF3M C1orf162 SLAMF6 FHOD3 CAPN3 ITGAX IL2RG GALR2 SH2D1A SPAG5 TPRG1L SF3B1 RECQL4 IFNA1 PRPF6 PTGIR SAMSN1 GJA4 AGO1 CATSPERQ FSTL4 OFD1 IER3IP1 UBE2B HLA-DRB3 LILRB3 CLPTM1L UBR2 CXCL12 GIMAP1 MLXIPL OVGP1 RBM15B SPEG VIPAS39 RBMX2 KLHL6 CASQ2 TEX264 NPPB TRPV2 CSF3R EIF4EBP2 TNFRSF4 LST1 GTF2H3 APOL3 KLHL12 ABHD16A MS4A4A MAPKAPK5 GAGE7 ACOX1 KRABD4 NDUFV1 CDX1 CXCR3 CD5 TMCC1 CCDC50 CASP3 RCN2 OMG TMEM14C CELSR1 MLST8 CD37 SLC25A28 SORL1 PSME1 FOSB GSTO1 IBSP INA GBP3 TLX2 CLEC4A POC1B NR4A2 GMPPB PGGHG SDSL ZMYM6 OLFM1 APEH LAP3 SSPN GCM2 HELQ CCL4L1 MTUS1 ACSL1 PACS2 LSP1 ZDHHC14 GPAA1 SPON2 SIGLEC10 VIPR1 H2AZ1 FUT8 ADAP1 ZG16 VGLL4 GSDMB CCL8 ANKRD10 DOK2 CELSR2 LPAR2 WIPF1 CAPG CXorf38 RASA4 CD226 SLA GLG1 PLEKHA6 FOXF2 H2BC9 C3AR1 SELENOT SREK1 CD276 EVPL C7 CLDN4 BMP2K UBA6 SLC6A5 MS4A6A BTBD2 GHRHR TGIF1 GPRC5C VNN2 VPS13A LGR6 RPL12 PLA2G7 GIT2 MRPL19 CPT1A TNFSF10 SMAP2 SV2B KIF3B ZP3 SCRIB ABCB1 FAM117A PHF11 ZNF205 KCNC1 IL18R1 IRF8 ZCCHC4 BFSP2 EGR2 GBP2 BCL2 OSCAR BBX NAB1 RBPJL STAMBP CORO1A CEBPA C1orf216 PPP6R2 FYB1 ERI1 CYBA ARHGAP9 TBXAS1 FAM3A CNIH1 NCKAP1L CD14 EVI2A ELF1 CRKL CD40LG ITGB8 NUDCD3 FOXJ2 GNB3 ZRANB2 ZSCAN25 KLHL28 USP6NL KLF2 NAE1 DNAI3 POMGNT2 DPYD BHLHA15 ARRB2 DEF6 PRKD3 CHFR PPP4R3B LZTR1 OR2H1 ADAT2 DDX23 CLEC1A MNAT1 CUEDC1 NIBAN1 RANBP6 TOX4 ZSWIM8 LHFPL2 KRT16 RAPSN CNBP PYCR3 TIMELESS TOM1 ZFTRAF1 HAPLN1 DCUN1D1 C1orf54 PLA2G15 MPP1 TMEM256 MRPL38 CSGALNACT1 HARS2 MERTK ZNF146 ALOX5AP NIN NEDD4L CD3D NIBAN2 SMG1 DOCK8 ACTA1 CIAPIN1 KCNJ8 KLRB1 OCIAD2 TNFRSF12A USP5 AARS1 SPOCK2 GBP4 IL11RA CD84 DYNC2LI1 HOXA6 BATF2 SAPCD2 ZNF140 ROR2 LCK SIT1 MALT1 TUBB2A SSH2 LAMP2 NAA16 FBXL5 TMC8 INSR USP6 STAT4 TMEM115 SLC52A2 NOP58 CSF2RA CCDC32 FBXW10B ZNF34 VRK2 CHMP6 GNA11 RPS4Y2 GREM1 UCKL1 MOGAT2 ZNF689 NAT1 SMC4 NFKBIZ ITGAV ERCC8 SAMD3 BTK DSC3 CD53 TUT4 L2HGDH ABCD4 DNAJB14 RBP3 STX11 CELA2A ATG7 SERPINA1 DGKD FAM53C ZNF517 SPOUT1 FOXO4 P2RY13 QTRT1 ICAM2 CHRNA10 GAGE6 CASP8 DENND4A RTL8C SOX12 ETV7 PRB1 RALB GADD45G PDE2A NDUFAF3 CTSW NDEL1 HAP1 PSME2 MED22 KLHDC9 C1orf56 DHRS11 RAB11FIP5 ITGAL DNAJC2 IQCH PUDP PAPSS1 HSPB3 ZCCHC3 ARHGAP17 RASSF4 MRPL2 BATF3 RAB3B KBTBD7 ZC3HAV1 ARHGAP25 ALAS2 KLF13 SLC2A3 SNX20 CNDP2 HDLBP MAFB PMM1 NOAZFP STING1 FDPS KIZ CTAG2 HOXA7 SYN1 MINDY2 SQOR CD8A GRIN3A METRN ELL2 MIS12 KCNG1 NUCB1 OLFM3 SLC35D1 PRR15L CLEC7A CXCL10 ARRDC2 FCHO2 LRIG1 TMEM52B PPP2R5A RGS9BP GM2A MRPL44 WDR5 GTF2H1 PER2 HLA-DOB IL7 INTS9 SGK1 HSD17B14 PUF60 ACKR1 GATA5 MTMR7 NFYA DCP1A FXYD1 CRLF3 MPPE1 PIK3AP1 GBP5 CDK11A PGLS TNIK VPS28 PAGE1 SLC38A2 AHSG ALOX5 DGCR2 CHCHD10 IFT140 USP20 WDR19 ACAP1 DCPH1 CCL15 KRT23 ASPM NELL2 CARF PLEKHF1 DNAL1 SLC41A3 RABEP2 ACVRL1 LDHB NCEH1 TRIM29 CHRNA5 TIA1 C1orf115 MATN3 NANOS3 VAV2 TBL1XR1 CD1D GRSF1 LGMN COCH PTOV1 DSTYK SMIM14 MATCAP2 GPRC5A MFSD1 NTRK2 NFKBIE PLA2G5 MAP4 ITGB1 HLA-E CBX7 ZFP36 HGH1 TLCD3B PSMD14 PARVG IL2RB MAP3K3 PAWR DCANP1 GAB2 GINS3 EVC2 SNTB1 RRP36 FLNB RPL18A SFMBT1 NEUROD6 TCN2 MMADHC USP36 TNS3 HTR2A SLC26A6 ADPGK TAB1 POLG2 PPP1R16A MAP1LC3C CD6 EIF2AK1 PPP2R5D CSGALNACT2 MLF2 SASH3 MOSMO PCDHA5 SPAG7 MAPK3 CHRNA9 TIMP4 TMA7 AP1S1 GON4L ABRAXAS2 VSIG10 MAB21L2 GZMB ATP2B1 FREM1 ZNF322 PHKA2 ISCU AGO2 SLC39A4 NABP1 HAUS8 AFG2B ORMDL1 MCOLN2 DFFB TLR8 NOX1 SPCS1 GTF2IRD1 SEZ6L NCS1 EPHA5 NLRC4 ATP10D SREBF1 YIF1A CCL3 LGALS9 PMVK CNTN6 CD7 ZBED5 PANK2 ZPBP FCGR1A HAMP DDX39A TAC1 IKZF1 ERGIC3 ARHGAP32 IGFALS HHLA2 TCTA SUSD6 BID AFAP1 CCIN LTBR NMI PCGF2 ARHGAP30 GCNT3 TNFAIP8 ZC3H3 SFPQ REEP1 GPNMB STOML1 AHNAK2 RHOB ACE EME1 DUSP5 ZFAND2A CASP1 SLC35A2 RAB3GAP1 SLC33A1 CD38 DLGAP5 APBB1IP ADCY9 PARP4 TDRD7 C1orf116 TXNL1 TAP1 RBM4B LYL1 RYR1 LTBP1 SYNE1 GTF2E1 RBBP4 HMOX1 PLCL2 GPR162 TNFSF11 MMP23B RNF166 KCNQ1 MORC4 TUBA4B FAIM2 TNFRSF25 MMP13 PPP1R1C CELF2 FGR CDC42SE1 GIPC2 CXCL16 RCL1 HNRNPM WDR41 HLA-G TNXB ACTN4 DSG3 SLC16A6 THEM6 COG3 RGS1 GNB1L GPR65 CLK4 IL20RA CRYGA RAD23A DRC8 KRT7 KRTAP5-8 ALKBH1 SEL1L2 NYX ZNF10 NSRP1 RPL8 MTERF1 CA3 ACKR3 TOB2 C1QA GOLGA8A SLC15A3 ARHGAP5 ITGAM OXLD1 ADCY7 ZBTB2 HCLS1 CD96 SERF1A TRAFD1 FMNL1 GRM7 RASSF1 HLA-A PPP1R1A APOL6 COQ8B NCF1 ODAD2 SRSF3 LILRB2 ZNF696 A2ML1 NXPE3 SETDB2 THEMIS2 PTPRZ1 NFKB1 SNAPC1 LECT2 RCBTB2 CA9 IPCEF1 ZFPM1 H2AC25 GZMK RAPGEF6 HEXIM1 LMTK2 CLIP1 ZNF280C POLE ZNF561 CDC42SE2 SERPING1 PLXNA3 HTRA4 TPI1 CALHM1 PCDH11Y SUCLA2 PABIR2 NBPF15 BEND5 SPI1 SHARPIN SP140 ARHGDIG PECAM1 MAP2K3 IFNG UBE2O NEK1 FECH KCND3 TNFSF13 CBLB PRAM1 DMD ZNF420 DNM2 SPRED1 HCN3 CIITA ANO7 SCRN1 ABCA3 KIF18A NUDT21 INPP1 DEFB123 SNW1 CD48 GUCA1B KIF15 UBLCP1 TICAM2 TDO2 HLA-DPA1 LPXN KANSL1 KLC3 CHST8 PTAFR ZNF549 MYO1F RPS11 ISOC2 ATP11C GPR141 IL21R RPL18 LIPE RPL38 CSH1 NUP62CL AFF1 TMEM64 GABARAPL1 AHCY PTK2B LAPTM4B ARMH3 CALHM2 BTN2A1 CD109 USP10 PHLDA3 WARS1 ARHGEF9 PPP1R12A EPSTI1 CEP290 ABCA6 CNOT1 ICOS
